Gene lists read by software from the paper's tables and supplementary files (Rummagene). Names were converted to human gene symbols, whatever the organism studied; row order is not kept.

Genes (8): NOS1, NOS3, AQP1, AQP9, LOX, AQP5, AQP3, XDH
Column: OMCL2018-8238459.nxml--Enzyme
Caption: three NOS isoforms, LOX, COX, MAO, and HOX are all transcriptional targets of HIFs (**Table 5**)  Hypoxia effects on the expression of some O2-consuming enzymesNox1Nox4nNOSeNOSStabilization of mRNAiNOSXOMAOHOLOXCOXAQP1AQP3AQP5AQP9

Paper: PMC6186316
